Source: Rummagene, which extracts columns of genes from supplementary tables. Genes are given as human symbols even where the study used another organism, and not in the table's order.

Genes (186): C20orf173, DPYD, GYPB, EDNRA, FADS2, SUCLG1, ITLN1, COX4I1, PLD1, NDUFB10, NUDT16, SLC27A3, PIK3CA, GRM1, SIRT5, VDAC3, CHCHD3, DLD, AVPR1A, SLC27A2, TREM2, CPS1, GLDC, RNF41, PLPPR1, TRPV1, PDGFA, UCP1, SLC15A4, IRGM, COX7A2L, NDUFB4, MYO5B, GNPAT, CPTP, POLA1, OXT, DLST, MDH2, SGPL1, MTAP, CHAT, NDUFA8, NME6, PDHX, PARS2, MAPK14, MET, MT-CO1, ABCG5, PFKM, MIF, GLUD2, DGUOK, GPLD1, ACER3, GSK3A, ACSL4, APOA1, PLAA, SLC16A3, SLC36A3, CDS1, CRLS1, APOA5, MECR, OXSR1, DCTPP1, CBX8, SDHA, IQGAP2, PRDX3, GSTP1, IDI1, PPARD, POU4F2, PIK3R5, C2orf69, MTNR1B, NDUFB5, UROC1, NDUFAF7, PNPLA8, IFNG, FPGS, MAOA, GLYCTK, ABCD1, TYMS, PDP1, DCK, PLIN1, PLA2G4E, UQCRH, NDUFA2, DHPS, ENPP1, AKT1, TXN, NDUFA11, TFAM, SHMT1, FGF21, CERS3, CACNB2, PRKAR2B, DBI, PPP3CC, TREX1, DPEP1, TPH1, PIPOX, SLC35B3, PGAM1, GM2A, ANKRD6, OSBPL5, PCK1, MRPS23, ACSL3, ST8SIA2, CYP2A7, SOD1, ASMT, PGP, PPARGC1A, MMP8, APOB, BNIP3L, SMARCD1, NDUFAB1, ACSL6, PIP4P2, MT-CO2, SLC7A5, UPB1, TK2, APOC2, HK3, SFRP1, NR3C1, GPAT3, PGM2, RAF1, PTGS2, PPM1B, ATG14, SDS, ERBB3, SLC25A12, MTMR9, LCMT2, HIBADH, FBP2, COX7A1, MT-ND5, RNLS, STX12, CYP7A1, SQLE, SGPP2, INMT, ADCY3, ACOT7, PSMB9, GTPBP3, B4GALT3, IRS1, SDHC, PPARA, FDPS, RPL11, NDC1, GCLM, MRPL3, CYP4A11, NDUFB8, WARS1, ACE2, GPT2, GCG, CD36, MPV17L, INSIG1, HBB, ARG2
Column: BLOODA_ADV-2025-016155-mmc2.xlsx-Supplemental_table_3-Unnamed_30

Genes (179): APOBEC1, GRM2, DPEP2, MAOA, SLC16A8, SDSL, OGT, PPP3R1, UPP1, TPK1, VDAC2, NDUFS1, APOA2, PCCB, KCNK4, ME1, EHHADH, ADCY6, STAT1, NFS1, SLC22A13, ALDH9A1, ENPP2, PLA2R1, GPAT4, ACSL3, SLC25A13, DGUOK, KPNA6, PLD2, UQCRB, HEXA, GYPC, MT-ND6, MEF2A, PTGIS, GLUL, PPARD, PGD, UROD, TBXA2R, ERBB4, ALG1, INPP5F, PET100, IGF1, ALOX15, IBA57, NFKB1, FBP1, CHKA, NDUFB11, PPARGC1B, SLC16A10, ABCG8, QARS1, ACHE, NDUFB7, NME7, SHC1, OCRL, PIP5K1A, NDUFA12, RPL12, MRPS14, EP300, ECH1, CDS2, CSNK1G2, CYP2A6, CYBA, SLC27A2, LCAT, LBR, PPARGC1A, CREB1, SLC43A3, ALDOC, DNAJC15, SOX4, NFE2L2, ACADS, NDUFB1, NUP107, CSNK2A1, PPARG, ST8SIA3, SOD1, ALDH1A2, CTH, ADCY5, NUDT17, PIK3CB, CPT1C, PDGFB, HK2, CHCHD6, SHMT2, IL4I1, PRKCI, GCK, CERS4, PLIN3, KLF4, APOC3, MTHFD1, S100A9, HMGCR, PLA2G4F, PMVK, ELOVL6, SMPD1, POR, MRPS25, CYP2E1, COX5A, ASNS, DLD, MT-CO2, PDGFC, SUCLG2, FBLN5, TYROBP, SRC, POLA2, MSR1, DPYS, SLC36A4, PRODH2, PLPPR2, CDKN1A, NDUFB5, COX7B, ELOVL7, GLRX2, ACSM1, FASN, GLRX5, SLC7A6, MT-CO3, MPI, VLDLR, GPAM, FBXW7, PSMC1, NDUFA3, ALDH3A2, WSB1, B4GALT4, COX7A2, TBC1D20, FTCD, DIO1, P2RX4, CYP4F2, PDHA1, FKBP1B, NDUFA7, SIRT1, CAV1, MT3, CYP4A22, KLF15, OSBPL8, CAT, TPH2, MRPL20, HIBCH, GPX4, KMO, PRKD1, CCN1, CPA3, CACNB3, CCS, ATM, ICAM1, PNP, CYP1A2
Column: BLOODA_ADV-2025-016155-mmc2.xlsx-Supplemental_table_3-Unnamed_31

Genes (171): MRPS2, TMEM126B, LEP, SLC5A8, ASPA, CHKB, PDK2, CYP2U1, CSNK2A2, DIO2, ABHD5, SLC7A7, CEL, PTH, TRAP1, CYP1A1, ENPP7, CAT, COXFA4, NDUFB6, GCKR, PIP5K1B, FBP2, NDUFA6, MAOB, APOBR, QRSL1, ISCU, MT-CO3, CFLAR, ACSL3, IFNG, PHB2, FFAR2, ACSS2, ANKRD1, PER1, CYBA, PTK2, SUCLG1, IL4, PITPNA, TTC36, ACACA, DNAJC15, HEXB, MIF, CTSA, HMGA2, PPARG, TSPO2, PXMP2, ABHD1, EPRS1, PPCS, CERS5, DPEP3, SLC37A1, DDIT4, ACADSB, CIBAR1, SIRT1, NUDT18, TAL1, ACLY, DGAT1, PFKL, SOS1, SEPHS1, PLPPR3, POLD1, UPP2, MTHFD2L, SLC27A2, HIBCH, HMGCL, MT-CYB, PPP3R2, RPL13, ACOT2, BECN1, NDUFB10, CEPT1, COX7C, NDUFB4, LDLR, FOXA2, MAP6D1, STEAP3, F2, GLS, SDHA, TYMS, KLF2, GBP2, DHODH, GRM3, ACOT4, MTRFR, ESRRA, FABP1, GIP, NUP54, NUP133, APOA4, HVCN1, HMGCS1, CBFA2T3, ADCY6, PRDX3, DPYSL2, S100A8, NAGK, LRMDA, MYCN, ACSM2A, COX15, UQCRC2, PLA2G5, NR1H4, GSS, SRR, ADIPOQ, VDAC1, CYB5R3, ST8SIA4, CYP4A11, TGFBR2, COX7A2L, GHITM, ENPP1, LSS, CD36, KYNU, NFKB1, DBT, ME2, EXOC1, PI4K2A, COX5B, IGFBP3, PSMC2, RARA, NR4A3, ALDH3A1, IGF1, P2RX7, APOC4, TBXAS1, PRTFDC1, SLC38A1, NT5C, GAD1, CPT1B, TDO2, SREBF1, PPP1R3E, GOT1, SLC16A2, PGLS, B4GALT5, GPD1, SMPD2, FBXO6, PLPP1, SOD2, MGLL, PIK3CD, NIT2, PNPLA4, GPAT2
Column: BLOODA_ADV-2025-016155-mmc2.xlsx-Supplemental_table_3-Unnamed_32

Genes (165): PPP1R16B, PRKCA, NTRK1, RARA, MT-ATP6, ASPG, METTL2B, ADCY8, SLC38A10, NDUFB7, NANP, CPT1C, EPHX2, PSMC3, FOXA3, PGP, CCNB1, PRDX6, NDUFB3, LIPC, UQCRB, ANXA1, MLXIPL, DPYSL3, VDAC1, POLD2, MT-ND1, PRKCD, PFKM, UCK1, HMGCR, CERK, PPAT, F2RL2, PTPN11, CHAT, SMPD3, TDO2, HSD17B7, AGTR1, PPRC1, COX8A, ACSM2B, RARB, PTGDR, PRDX2, PPARG, GPD2, CDK1, CHP1, AGT, GPD1L, ENPP3, UCP1, PLK3, ZFYVE1, ACACB, PLA2G6, ME3, SIRT4, FABP2, ETNK1, TYR, NDUFB9, GLUL, TPH1, SIRT2, NUP153, KARS1, APOA5, ACE2, MBOAT4, NDUFB11, NT5C1A, DLD, GAD2, CHRM3, ACOT2, APOE, MAPK14, ACOX1, SLC39A3, RARS1, PLPP2, ACOT8, SYK, INS, PER2, MTHFR, NSMCE2, APOC1, NOX4, HMGCS1, CSNK2B, IL1B, NFKBIA, ATP6V0D1, PLA2G10, P2RY6, PNPLA5, BMX, FDFT1, NDUFA5, ST8SIA5, COXFA4, NEU1, MT-CYB, MAOA, RPL13A, ADH1C, PIK3CG, PTK2B, DNPH1, NDUFC2, NUP98, PLA2G2A, DEGS1, PPARD, TICAM1, SMCP, CES2, COX6A1, PITPNB, PLPPR4, ISCU, ACOT1, ELOVL7, FAH, CLN8, GPAT3, GOT2, LPL, PRPS2, SSTR4, PIP5K1C, PPP1R3G, ITGAM, MS4A3, ETFA, PHKA2, SEPHS2, GRM4, GNB3, NECTIN2, EZR, B4GALT6, DGAT2, NUDT19, OCLN, NDUFA8, PI4K2B, ALDH3A2, SLC27A5, FABP1, SLC37A2, CPT1B, FABP5, SLC17A6, CLCN3, MSMO1, SLC19A3, COXFA4L2, FITM1, SLC7A8, CERS6
Column: BLOODA_ADV-2025-016155-mmc2.xlsx-Supplemental_table_3-Unnamed_33

Genes (159): FARSB, DMAC2L, ACOT11, FDPS, CHUK, RARG, LIPE, PLCB1, B4GALT7, RPL14, PLA2G4A, NEU2, ASS1, ST8SIA6, NT5C1B, SHMT2, SCD, ATP6V0D2, ATP6V1B1, PLPP3, FADS1, CNP, PPARA, RARS2, GNMT, F11R, MT-ND1, COX19, NMNAT3, NDUFB2, IL2, RHOQ, ALOX12, MT-ND2, ADH1B, NDUFB8, NANS, LAP3, SLC39A8, PAGE4, OCRL, ITGB2, GLYCTK, PLA2G7, MTR, DPYSL4, PAX2, COXFA4, MMP8, CYCS, SLC37A4, PLA2G10, XRCC5, MEF2A, UCK2, BPNT1, RARB, GCLC, PPARD, DHRS3, ABCD2, ATOX1, CERKL, MVD, CDK1, PSMC4, PITPNC1, SLC5A8, FAH, PLPPR5, SLC38A11, NCAPH2, COX6B1, PFKP, PPP4R3B, ACLY, ETFB, ENTPD1, GRM5, ALDOB, METTL6, PPP1CA, SLC27A4, LIPT1, VDAC1, NSUN3, MAOB, HMGCS2, NDUFA5, RUBCN, TYROBP, SMPD4, VAV1, GPD1, FASN, HMOX1, TRPM2, SLC17A7, FABP3, DDHD1, SERINC3, CHPT1, TYSND1, NDUFB5, POLD3, JUN, UPP1, PI4KA, CCNB1, INSR, DPYD, OPN3, FAAH, INPP5K, PLA2G3, MIF, NR1H2, CLN8, MPPE1, TPH2, PIKFYVE, CEACAM1, HADHB, UQCRC2, SAP30, CHKA, NDUFA9, DEGS2, PER3, ADCYAP1R1, ACSM3, APOC2, FOXK1, CPT1A, PYGL, TJP2, PRKAA1, SLC7A9, ARV1, NUP155, CLEC7A, TLR2, APOB, COX7B, GPD2, NUDT3, IDI1, FITM2, DMGDH, RAB38, ASRGL1, RBKS, F2, MGLL, PC, GPAT4, ACE, CPT1B, ACOT1
Column: BLOODA_ADV-2025-016155-mmc2.xlsx-Supplemental_table_3-Unnamed_34

Genes (154): PSMC5, ACSL1, NDUFB1, NDUFB3, AQP1, CSNK1G2, ZC3H12A, OTC, COA8, PCK1, RARG, PLCB2, SPHK1, LIAS, SARS1, PTGES, NDUFB8, SCRN1, MT-ND3, DNM2, COX7A2, ALDH3A2, IL4, ATP8A1, LPL, ETFDH, HSP90AB1, FH, ACSM4, ASS1, NR1H3, UPP2, MT-ATP6, NDUFA3, SACK1B, SLC17A8, GLDC, FABP4, GNG2, DPYSL5, FOXK2, MVK, PITPNM1, NUDT4, B4GAT1, CYP2E1, INS, UCKL1, DNM1L, PTGER4, PRDX5, RNF41, HSPB1, PGF, GNMT, NPL, PI4KB, PGAM1, SLC25A17, LRPPRC, MAOA, MTRR, NDUFB9, PLA2G4A, GCLM, RPL15, SOD1, COX6C, CHCHD10, PPARGC1A, OSBPL8, FAAH2, NAALADL1, APOC2, CYP2U1, F2R, LEP, NR1H4, ALDOA, PLA2R1, CISH, COX18, SCARB1, DHRS4, CERS1, PLB1, RNASEL, GPLD1, ADH5, TPI1, MAOB, PHYH, NOX5, JMJD7-PLA2G4B, FABP1, RPE, COX7B2, SMPDL3A, HSD17B10, HMBS, ADH1A, MRPL28, FFAR1, TBXAS1, ATP6V1A, LCLAT1, SRC, HADHB, BDH2, PIP4K2A, MTTP, DDHD2, NT5C2, ACOT12, VDR, SURF1, SLC38A2, ENPP7, ENTPD2, TPST1, FTO, NEU3, GRM6, MT-CO1, FAM120B, CHKB, DPYS, PRKAA2, MYCT1, MIF, OGDH, ACOT2, PTEN, WDR35, NUP160, NDUFAF1, POLD4, MT-ND2, COX15, APOC3, FABP5, PPP1CB, PARK7, PRKCA, BPNT2, NDUFA6, LBR, PIP5K1B, TREX1, FARS2, PET100, JMJD8, PTH, SERINC5
Column: BLOODA_ADV-2025-016155-mmc2.xlsx-Supplemental_table_3-Unnamed_35

Genes (152): ITGB2, NAA80, NFE2L2, GFPT1, PLCB3, SAP30, POLE, LYPLA2, ACSM5, SLPI, NDUFAF2, UQCRB, GDE1, PDHB, COX7A1, NDUFB4, ACSL3, PIP4K2B, DGAT1, SPHK2, SLC27A1, PPP1CC, NDUFB7, PGM1, PGAM2, NEU4, SARS2, TNFSF10, NDUFA2, MAPK14, IL4I1, DEGS1, MSRA, TACO1, PAX2, MT-CO2, INSR, SLC38A3, RPEL1, NUP188, LCAT, SIRT1, CHCHD2, ADIPOR1, BDH1, CLDN3, CLN3, GAPDH, POMC, PLBD1, GBA1, UMPS, PSME1, TP53, PLA2G1B, CHPT1, RETSAT, GGT1, AQP4, PYCR1, FABP5, PIK3C2A, NDUFA7, NDUFV3, MYLIP, COL1A1, ADIPOQ, APOC2, AGTR1, OGDHL, COQ7, SACM1L, PET117, ASPNAT, SLC1A1, COX7A2L, XDH, NT5C3A, RPL17, SHMT1, PTGFR, MT-ND3, CAPN2, MTO1, PSMC6, MT-ATP8, SLC27A6, ETFRF1, GPT, FTCD, RHOA, SMPDL3B, P2RY4, ATP8A2, MGLL, VDR, ACOT13, HADHA, NMT1, SLC1A2, CWH43, GPHN, HPGD, LIPC, PITPNM2, ESYT1, DTYMK, PDCD10, GNAI1, LYRM7, PTPN2, AUH, FOXO1, FDFT1, GSTZ1, ECHS1, BCAN, PPP4R3B, APOC3, MAPKAPK2, NDUFC1, OSBPL11, CERS2, SLC44A4, PCK2, PEPD, PIK3R1, P4HB, COX7C, SSTR4, FPGS, NCOR1, IREB2, DHRS4L2, GCG, NUDT4B, MRPL24, ENTPD3, GRIN1, PRKAB1, F2RL1, APOE, ACOT6, OR51E2, GRM7, SIRT3, MT-ND4, MAOB, DNAJC11, MECR, IL6, TEK
Column: BLOODA_ADV-2025-016155-mmc2.xlsx-Supplemental_table_3-Unnamed_36

Genes (151): IVD, MT-ND5, FBXL2, GCLC, MT-CO3, MLST8, NAGS, MGLL, COX8A, GAS6, APOC1, DNM2, ECH1, CRP, ACSM6, PEX16, ACACB, DUT, PRDX1, ICA1, PDGFB, NR1H2, OSBPL8, CYP4F22, APOC4, INS, NDUFAF3, NDUFA1, PLBD2, GPX8, SLC38A4, GM2A, RPL18, LPCAT3, UQCRB, G6PC2, EYA2, TAFAZZIN, FABP3, PINK1, FABP6, SORBS1, NDUFV2, AR, DHRS9, SMARCD1, NMT2, NUDT7, FHL2, CRK, PGK1, APOH, RPIA, NT5E, NIT2, PRKAB2, ENTPD4, P2RX7, E2F1, MT-ND4, PIK3C2B, SCD, TGFBR2, ACOT2, GFPT2, NDUFA8, PRKACA, SHMT2, LCLAT1, PITPNM3, PFKFB2, POLE2, SULT1A1, FAH, TGFB1, GSTP1, UQCRH, HPGD, RNASE3, NDUFB5, PNMT, PTGES, RGN, CDIPT, ACSL5, OCLN, POLG, ESYT2, GGT5, MAPT, SULT2B1, ACOX1, CERS3, PIP4K2C, TARS1, ADH7, IRS1, ADM, NDUFC2, HBB, MECR, IL1B, SGPP1, GCGR, NUP205, NDUFB10, SPTLC1, GSK3A, GRM8, BGN, ACOT1, LIPF, MT-CO1, PGM2, ACOT4, CISH, PCSK1, PLA2G3, NDUFB6, PSMD1, COA6, PSAP, PTPN2, SMS, MCAT, NET1, CRLS1, MCTP1, GBA1, AVPR1B, CLDN9, SLC1A2, LDLR, GAD1, PEX7, COX7B, SPHK1, POU4F2, GUCY2D, UPP1, PDHA1, TNFRSF4, PLCB4, NDUFB3, GDPD1, AKT1, TDO2, AZIN1, P2RX4, AVP, DGAT2
Column: BLOODA_ADV-2025-016155-mmc2.xlsx-Supplemental_table_3-Unnamed_37

Genes (151): NDUFC2-KCTD14, FZD9, GATA4, P2RX4, LDLRAP1, SLCO2A1, TRAF6, DPEP2, HEXA, SLC25A17, MT-ND5, ACSS1, PRKAA1, RPTOR, COQ9, MCCC1, TIPE3, LRAT, ALOX15, ESYT3, TPST2, GGT1, GLP1R, GAD2, ABCB7, TERT, PGM3, SPTLC2, ACOT4, SGPP2, NUDT8, ACVR1C, COX8C, PKD2, PLA2G10, F2RL1, RPL18A, GPX1, FABP7, MRPL22, BMP6, NR1H3, ENTPD1, APOB, MGME1, NUP210, PGM1, PDP2, PDK3, POLE3, MAP1LC3A, CDS1, HAL, SORL1, TAT, CERS4, GCLM, SLC38A5, IRS2, NDUFB10, SLC7A11, QRSL1, TPH1, FCGR3A, PRKCI, PROCA1, ENTPD5, PDHA2, ENPP3, ADIPOR2, BPGM, NDUFAF4, PLIN5, MLXIPL, NDUFB6, DHRS9, CWH43, RPL29, MT-CO2, CCNB1, G0S2, DEGS1, TARS2, COL1A1, DALRD3, NT5M, NDUFC2, CES2, RGN, BCR, UPP2, SIRT1, NDUFV1, LPCAT1, DDAH1, DGAT2L6, NDUFB2, GDPD3, PDGFD, ADIPOQ, FASN, PRKAG1, CLN3, HOMER1, ADH5, DDIT4, PHGDH, AZIN2, ADNP2, SMPD1, PIK3CG, VPS54, RANBP2, ERP29, IGF1, PLCB1, NOS1, PGK2, PIP5K1A, MT-ND6, PGAP1, MT-CYB, ALOX12, PSMD10, SLC1A3, GHITM, PLCD1, FES, ATG14, COX15, ARG1, EHHADH, PFKFB1, NDUFA9, MT-ND4L, APOE, PRKACB, PTGS2, LIPG, PLEKHA8, FBP1, PIK3C2G, NDUFA13, INSR, PTGES, OPN3, COX7C, ARHGEF10, ACSBG1, GSTM2, CRYAB
Column: BLOODA_ADV-2025-016155-mmc2.xlsx-Supplemental_table_3-Unnamed_38

Genes (145): SDHAF3, FBXL4, NTRK1, GCLC, UGCG, TPH2, PDHB, SLC25A12, NSDHL, GCG, VAV2, DGKA, BDH2, ZPBP2, ENTPD6, ACSS2, ITLN1, TMSB4X, PMM1, IZUMO1R, NOS2, NDUFB10, PLA2G10, LPL, DPEP1, HSD17B4, TRIB3, SLC2A1, APOM, PTPN11, GNA11, GPX2, CES1, NOX4, PKLR, SYNJ1, FADS2, FA2H, NUDT9, TH, ACOX3, SLC1A4, HEXB, NDUFAF5, NDUFB7, NDUFAB1, OSBPL8, PLCD3, PON3, CDS2, CEL, CYP2E1, PRKCD, CAPN7, CS, GAMT, PLCG1, MT-CO2, NUP214, CRYGD, RPL19, ACOT6, NDUFA1, PIK3C3, MAP1LC3B, CNEP1R1, CERS5, PSMD11, IGF2, PDK4, POLE4, COX15, PFKFB4, MIEF2, FGF2, GLS, HPD, NDUFS1, STK25, SMPD2, ATM, ADTRP, GLYAT, ACACA, PPARGC1A, CYB561, GDPD5, ENTPD2, HOMER2, ARID1A, PIP5K1B, PRKAG2, CTNS, DHFR, PNPLA4, COX8A, ACE2, ADIPOQ, PRKAA2, PGK1, SHPK, CALM1, LPCAT2, AZU1, MT-ND6, BBOX1, COX10, MT-ND5, GPD1, DEGS2, SPR, NR4A3, NUDT2, RRAGD, ALOX5AP, SNCA, NDUFC1, GLIPR1, PIPOX, BCAN, IFNG, MCCC2, COX17, PSAP, GAPDHS, TARS3, PGAP2, PRKACG, PLIN2, ENPP6, SRR, PLA2G5, SLCO3A1, MT-CO3, PTH, UQCRB, SLC38A6, GUSB, MT-ND1, C1QTNF1, RARS2, NFE2L2, LIPA, ADH6, COXFA4L2
Column: BLOODA_ADV-2025-016155-mmc2.xlsx-Supplemental_table_3-Unnamed_39

Genes (143): HMGCR, PRKAG3, ENTPD8, ALDH7A1, PSMD12, PIK3CA, PDX1, MT-ND6, WARS1, SLC27A6, SLC27A3, MLKL, ETNK1, CPT1C, GK, CAT, DPM1, SLC45A3, PPT1, SLC38A7, KLF15, NDUFAF6, BCAT1, TYROBP, RRM2B, SYNJ2, AGT, ACOT7, NDUFC2, GAPDHS, C3, SUCLG2, GNA14, MMP8, LIPC, PKLR, MGST3, SETX, ENTPD3, DDAH2, CD44, GLS2, PDE10A, LPCAT3, MCEE, PMVK, CYBA, REN, ACP5, GPS2, CYP1B1, CYC1, GCK, DGKB, OSTN, IMPDH2, SELENOS, PKM, MT-CYB, ACOX2, PIP5K1C, UGT8, CEPT1, FGFR1, GLUD1, SMPD3, CAVIN1, NDUFA9, DST, MBOAT1, PLTP, MT-ND2, AVIL, ENTPD4, NDUFB5, PMM2, THNSL2, POLR1A, FOCAD, RPL21, PPARA, VAV3, ADIPOR1, OCLN, CERS6, ARHGAP6, COX7A2, AGL, MAP1LC3C, NOS3, NDUFS8, ACOT1, GPX4, NDUFS2, NUP205, PNP, GRB2, HILPDA, ATP13A2, HOXB9, PLOD2, PLCG2, NDUFA10, PPARG, MPV17, GPD2, SLC1A5, PLCD4, ALOX12, NUP35, ARID5A, LDHC, GALC, ADAM15, GIPR, PLIN3, NDUFB1, RDH10, VARS1, GPLD1, PTPN11, NDUFB8, ACTN3, GHITM, PLA2G6, PGAP3, CRLS1, IGFBP3, SCAP, SCO1, PTGES, ABL1, TALDO1, PLA2G15, IL1B, CS, AVP, HOMER3, TPO, COX15, CYB5A, GATM, LDLR
Column: BLOODA_ADV-2025-016155-mmc2.xlsx-Supplemental_table_3-Unnamed_40

Genes (141): PRELID1, SORD, PKP2, NDUFB11, NDUFV3, NDUFS3, PKM, RPL22, TIGAR, PEA15, AGTR1, PLIN5, MAT1A, WARS2, DIPK1B, TRMT11, HMGCS1, ERCC2, POLR1B, PLD1, ETNK2, SCO2, GCLC, BCAT2, NDUFAF8, HIF1A, MT-ND1, IGFBP4, PLA2G4A, C1QTNF3, GCDH, GSK3A, ACOT8, XRCC5, RIPK1, LEP, TSPO, OAT, SLC2A1, PLOD3, DGKD, LTA4H, GNA15, GLUL, PAQR8, PSMD13, PIK3CB, FTCD, COX17, SORBS1, IKBKE, PGAP4, NDUFS7, COX7A2, IRF6, SLC1A6, PNPT1, ACACB, PLCE1, ACOX1, MTOR, HPGD, COX4I1, PDE2A, ALDH9A1, MRM2, ADA, IMMP2L, LIPG, POM121, ACSBG1, NDUFS4, DPM2, SEMA7A, GRHL1, CYBA, RETN, LRRTM2, INSIG2, IL1B, PPP1R3C, SUCLG1, NDUFB9, TST, NDUFA8, SMPD4, ENTPD4, NDUFB10, NDUFA11, CERT1, MMUT, ADIPOR2, CYP1B1, LPCAT4, RENBP, SLC27A3, ENTPD5, GLUD1, CTDNEP1, AWAT2, CETP, MBOAT2, NUP37, DDR2, ALOX12B, CAV1, AGT, FGR, COX7A1, PPARG, MT-ND3, SLC38A8, GBA1, SERPINA12, FIBP, HMOX1, VARS2, GK2, MAPT, KCNB1, FOSL1, RDH11, RHOQ, CPT1B, MT-CO2, PRAM1, PPARA, PLCB1, NCOA4, FHIT, SC5D, ASS1, PID1, CEMIP, OPN3, ADH4, WASHC1, CYC1, SLC27A2, PRMT1, PRKN
Column: BLOODA_ADV-2025-016155-mmc2.xlsx-Supplemental_table_3-Unnamed_41

Genes (137): PRELID2, CAV1, TIE1, PSMD14, ATM, COX5B, SESN2, GNAI1, NDUFA7, RGN, SCD, RIDA, NDUFB2, TYR, ACOT6, DHFR, WDR81, OSBPL8, NDUFB10, EHHADH, INS, HDAC3, ODC1, STS, PIK3CD, AGTR2, RNASEL, RXRA, LOX, AHR, SLC2A2, SLC22A5, NOS1, GAMT, PLA2G4B, KDELR3, SLCO2A1, ENTPD5, STAR, ENTPD7, GCLM, POLR1C, PDZK1IP1, HMGCS2, ACOT9, KYNU, NDUFS4, NOS1AP, OXCT1, FLT1, GLUD2, BECN1, NDUFS2, SEH1L, CD36, ULK1, ALDH3A2, ETNPPL, CLN6, MAOB, PTGS1, DCXR, MT-ND2, GBA2, CYBB, CHP1, RDH12, POLA1, PDE4A, SLC1A7, THBS1, CYCS, GOT1, PGK2, CYP2C19, NUP42, MPO, SLC38A9, NCOR1, COX4I2, COX18, PIK3CA, NDUFA12, MGLL, CWH43, HTRA2, HPGDS, MAPK14, NFS1, PLCB2, UAP1, ECT2, AKR1C1, HSD17B7, FBLN5, OR51E2, IL1B, PYGB, TKT, NOX1, SLC25A26, ADA2, NFE2L1, GGTA1, DPM3, WARS1, LDHB, MRPL12, AGAP3, PID1, UQCRH, NCSTN, ISCU, DGKE, TP53, BCKDHA, LPGAT1, CHAT, GART, LPA, NDUFA1, RPL22L1, SELENOM, PLD2, DECR2, RHOA, AASDH, PLCG1, NDUFS6, NDUFC1, GSK3B, PNPLA2, SRC, LCAT, ACSBG2, MT-ND4, PIGA
Column: BLOODA_ADV-2025-016155-mmc2.xlsx-Supplemental_table_3-Unnamed_42

Genes (135): PTGS2, ALDH3B2, COX7A1, OXCT2, DHFR, RPL23, GCSH, NDUFA10, SLC27A2, SLC2A2, TYRP1, ERH, PLCG2, SLC1A2, PFKFB3, PSMD2, PLCB1, ELOVL1, SUMF1, IVD, PLA2G10, NFE2L2, NDUFB11, NFIA, SLC27A5, GLA, INSR, SIK1, FIG4, GNAI2, IL6, SLC22A2, WARS2, SLC3A1, OSTN, MEF2A, GDA, PLA2G3, GCH1, SLC27A3, IDI1, GHRHR, MT-ND3, OTC, SIRT1, GCDH, PTGER2, ATP1A1, PRDX2, RAC1, CHKA, COX5A, PLCB3, NDUFC2, CYC1, LDAH, MRPS14, GOT2, MTHFD1, PLA2G4C, PLPP6, VDAC1, TFRC, PPT2, NDUFS5, ACACA, GZMB, MT-ND4L, WDR91, ADD2, GLUL, CAV3, MRPL39, SIRT2, SOAT1, PLPP1, LYPLA1, HACL2, PIGB, PPARA, SPP1, LTA4H, ENTPD6, CLN8, CHPF, AKR1C3, UGDH, PRELID3A, SLC25A4, CTSG, AICDA, MAPDA, KIF20A, DGAT1, NOX4, NDUFB4, RDH16, PDE4B, NDUFA13, WDTC1, ILK, BMX, LIPT1, NDUFV2, HELZ2, SDC1, POLR1D, MT-CO2, RGN, NGLY1, AKR1C4, D2HGDH, STK11, HAO1, ACOX1, GCLM, SLC2A3, PPARGC1B, VAPA, FLT3, DGKG, NDUFA6, LPL, COX7A2, SDS, HADHB, PIK3R1, PIK3CG, BCKDHB, CES1, NUP43, TP53, NECAB2, POLA2, ATP6V0A2
Column: BLOODA_ADV-2025-016155-mmc2.xlsx-Supplemental_table_3-Unnamed_43

Genes (138): SLC3A2, HS6ST2, ADCY1, NDUFA5, MT-ND4, OC90, MT-ND5, COX5B, PEA15, NDUFS4, UGP2, MT-CO2, SDSL, GLYATL1, ADA, MAPK1, PLCB4, CD24, ECT2, DDIT3, MTHFR, SUMF2, SOAT2, NDUFS1, PCCA, AKT1, CYP2C18, SLC22A4, NMUR2, RDH5, ACOX3, LMBRD1, MRPL15, SHB, GHRL, ANKZF1, NDUFB5, GNAQ, NDUFB3, ATP1A2, ENTPD7, BPNT1, AIF1, LDHA, HEBP2, CHPF2, LTC4S, PARK7, PC, PIK3R1, AAAS, PLA2G1B, MRPS16, MT-CO1, ITGAV, CETP, SLC39A8, GLB1, YARS1, GGT1, IDI1, POLR1E, PFKP, PPP5C, POLD1, LPL, MGLL, CYCS, TP53I3, DGAT2, NR1H4, HACL1, SIRT1, CYB5R4, CPTP, SORBS1, LRP1, SORD, PLCH1, RBPMS, DHFR, PPARG, GDE1, IRS1, COX5A, ATP6V1H, TMF1, PRELID3B, NUPR1, GPT2, ELOVL2, PLA2R1, GMPR, DGKH, NDUFA2, LYPLA2, PON1, LGALS13, RPL23A, SIRT5, PCBP1, JAG1, MTHFD2, SIRT3, CHKB, STEAP3, PLCB1, GCSH, PLPP2, CD36, HMGCR, PNLIPRP2, TWIST1, PLA2G4D, RBCK1, WDR5, PTX3, ACOT4, NDUFV1, RBMS1, MAPT, GSTM4, NDUFS6, ACSBG2, DLAT, NDUFA11, NUP50, PDE4C, SLC2A4, P4HA1, PIGC, COX17, HADHA, BCKDK, FN1, PSMD3, SLC37A4, ACOX2
Column: BLOODA_ADV-2025-016155-mmc2.xlsx-Supplemental_table_3-Unnamed_44

Genes (131): NDUFB3, COX10, PTPN2, SUCLG1, POLR1F, TFAM, BHMT, GLDC, PCCB, UGCG, PLPP3, NDUFS7, ATP1A3, PID1, STAR, COX11, SLC22A5, OGT, PIK3R2, YARS2, MAPKAPK2, AIFM1, UXS1, PLA2G4E, SLC51B, TNFRSF11A, DPEP3, CHST1, MTHFR, ADH7, POU4F2, LTA4H, PLP1, TERT, COX6A1, PTAFR, AGTR2, MAT1A, GNAS, GLB1L, S100A4, SLC18A2, PEX7, PLCD1, DGKQ, ME1, CYP19A1, NDUFA12, MT-ND4L, PDGFB, LRPAP1, SLC2A5, ALDH1B1, GJB6, PTGS1, COXFA4, DLD, DHRS4, GGT5, PROM1, MRPS23, LIPA, HMGCS1, PNPLA6, FTL, LDLR, BPNT2, SLC27A5, TLR6, MRPL34, IRS2, PSMD4, HIP1R, AKT2, AKR1C2, NDUFA3, MRC2, MT-CO2, RDH8, LCN12, CREM, GSR, CBX8, JAK2, UQCRH, EZH2, TP53, PPARA, SLC25A12, PCBP2, PDE4D, ACOX3, NDUFS2, P4HA2, PLCH2, CIDEA, GLYATL1B, ELOVL3, GMPR2, XBP1, MT-ND6, POLD2, ACOT4, GDPD1, SQLE, NUP160, PDHA1, ADCY10, SMOX, DDIT4, NDUFAB1, MBD4, CHP1, ITGB3, MBOAT1, MTO1, ENTPD8, NUP54, SLC43A1, PIGF, CEBPA, NDUFB6, SIRT6, FKBP4, TUBB6, PRDX1, NDUFB7, FSHR, RPL24, EDN1, DGAT2L6
Column: BLOODA_ADV-2025-016155-mmc2.xlsx-Supplemental_table_3-Unnamed_45

Genes (124): SREBF1, GSS, HK2, C3, CHPT1, NFKB1, PLA2G4F, EGFR, KAT2A, MRPL35, PPARGC1A, PIK3R1, NAGS, PPP2CA, LGALS3, SIRT7, CYP1A2, GLTP, MRPL11, TNFSF11, CHST11, SMPD1, SLC27A4, LIPC, PLCZ1, APOE, NDUFS8, RETSAT, ASS1, NDUFS3, NDUFB2, PDE5A, GDPD3, GLDC, PDGFRB, CRYAB, P4HA3, POLR1H, AKAP12, PRNP, CERT1, GPER1, COX6A2, SURF1, ADCY2, PDHX, MRPS25, SLC25A13, SLC43A2, P2RX7, DDX17, TRAP1, SLC25A17, PRKAG2, MCCC1, ALDH3B1, PSMD5, ALDH7A1, PNPLA7, TIMM22, MT-CO3, PHKG2, STARD3, DGKA, ATP6V0A4, DLST, GAMT, RRAGD, ABCC4, NUP58, TARBP1, PIK3R3, GART, GMPS, POLD3, NDUFA3, DUOXA1, PLCD3, TLR6, DGKZ, ACOXL, NDUFB9, COX11, BHMT2, UGT8, SCARB1, ALKBH7, PLA2G4A, LSS, PNLIP, TFB1M, HMGCS2, COXFA4, PIGG, PMAIP1, SLC27A2, GAB2, NDUFB7, HGF, GNB1, ABCD1, KCNC2, PTGS2, MT-ND5, MTHFS, GLRX5, AKAP8, LDAF1, ELOVL4, ATP2B1, CSNK1G2, AGTR2, CRH, CYP2B6, EPHX2, MMP1, PTGES, MTOR, MBOAT2, RPL26, PLA2R1, SLC30A10, NDUFA13, TPI1
Column: BLOODA_ADV-2025-016155-mmc2.xlsx-Supplemental_table_3-Unnamed_46

Genes (126): NR1H3, SUCLG1, NDUFA13, GNB2, DHDDS, PID1, GLS, GPLD1, NDUFV3, BDH2, SLC22A5, SLC27A5, PIGH, MBOAT7, ME1, GUCY1A1, RPE65, HSP90AA1, POLR2A, PTGES, LGMN, DMAC2L, MAOA, TK2, PLA2G1B, SNAPC1, LIPE, PTK2B, PLCD4, STXBP5, ERCC6, MCCC2, SLC25A20, TLR4, PPARD, TSPO, CWH43, RIPK1, PDP1, PIK3R4, SLC25A15, AKAP8, NDUFS2, PPP2CB, COX6B1, NDUFA1, ATP5F1A, PNLIPRP1, HAO2, HADH, ACP6, PON1, CHRM5, MT-ND6, GOT1, ELOVL5, CYP2A13, COQ9, CARNMT1, MT-CYB, PSMD6, PDE7A, ACAT1, PGK1, PRKCI, NFATC4, NUP62, PARP1, GM2A, ADCY3, PTPRN, POLD4, GDA, GDPD5, DGKB, NDUFB1, UCP1, SLC25A21, NDUFV1, NDUFC2, GATA3, SLC47A1, CD47, SLC35B4, CRHR1, STARD4, MT-ND1, PTEN, MGAT1, PPIA, POR, CHST12, JUN, SIRT1, CAPN2, MYO5A, TFAP2A, NDUFS4, CD34, KAT2B, GLS2, PRODH, NEIL1, NDUFA2, MRPL33, GCSH, SGPL1, CYC1, ZNF83, NFKBIA, CES1, PLA2G5, RPL26L1, DUOXA2, NDUFB8, LDAH, ANGPTL3, PNPLA8, SCD, BIRC2, SREBF2, DEGS1, TFB2M, NDUFA5, MTR, GAPDHS
Column: BLOODA_ADV-2025-016155-mmc2.xlsx-Supplemental_table_3-Unnamed_47

Genes (124): SLC27A4, NDUFA1, FOXRED1, LEP, GNPAT, WNK4, COX10, STARD5, MTRR, NFE2L2, UCP2, TREX1, TIMM50, ADCY4, GNB3, CYP2J2, PCCA, CRP, CYP1B1, PGAM1, PIGK, PCYT1A, GMPR, NDUFA6, TENT5A, ANO3, CAT, EIF6, IL6ST, DGUOK, ECSIT, SMARCD1, GLUL, CETP, PLA2G6, DRD2, MT-ND1, HBB, GUCY1A2, PTH, OLR1, CARNS1, NDUFB9, PKP1, ACSBG1, PON2, NDUFS5, DRD5, MSMO1, CHST13, GH1, DSC2, COX6B2, TLR4, NDUFS1, POU4F2, GSTP1, MTCL2, PSMD7, UGT1A1, LPL, DNAJC15, HAL, TRIT1, MED1, LCMT1, HSPA1A, SLC66A1, PNLIPRP2, GLRX, ICAM4, DHRS7B, PLCG2, PDE7B, CPS1, POLR2B, NDUFA10, SREBF1, NDUFA3, FARS2, ALOX15B, PTGS2, NUP85, ETNK1, SHANK3, MDH1, CISH, LIPF, AKIRIN2, TMEM165, SACM1L, ELOVL6, GCDH, CYP2F1, RPL27, SLC25A18, PIK3R5, GLUD1, PRDX6, GPR27, POLE, ERCC6L2, PNPLA8, NDUFB10, PGK2, DGKD, GOT2, CYP2B6, TIGAR, CYC1, NEIL2, CD1D, SLC18A2, PLCE1, TM7SF2, PRNP, SMS, HEXA, ALOX15, NR1H2, NDUFV2, MT-ND2, AXIN2, PRODH2
Column: BLOODA_ADV-2025-016155-mmc2.xlsx-Supplemental_table_3-Unnamed_48

Genes (121): DRD3, NDUFA7, MCAT, TP53, ADCY5, CDK4, PTPRK, ELOVL7, NDUFS2, IL10, MED10, ALOX12, S100A4, LPL, CLN3, GNE, COXFA4, CAV1, NDUFA12, NDUFV3, PLA2G7, ACOX2, GLUD2, GLYCTK, NR1H3, NFKB1, MICU1, ZFPM1, TIPE3, PRKAG2, TPR, RPL27A, SOX9, MBD3, AXL, STK11, F2, CLN8, HAL, TRMT5, NDUFC1, PDE8A, HDC, LEP, CX3CR1, NUP88, TNFRSF10D, NDUFS6, PPARD, POLR2C, CYP4F22, HSPA4, PRDX3, DGKE, PIGL, PYCR1, ALOXE3, POLG, GPAM, CHST14, NDUFV2, SLC25A2, UCP3, MT-ND3, PTPN11, PCYT1B, GMPR, SLC1A1, MT-ND2, COX6C, NDUFA10, ECHS1, PIK3R6, NR4A3, ANO4, CBS, NDUFAF1, PSMD8, MTTP, PCK1, S100A10, GPR68, PNPLA3, NDUFC2, ACSS1, PID1, HEXB, DOLK, LIPG, SAT1, SAMM50, PRKAR2B, CD74, ALOX15, PON3, UGT1A10, IFT56, COQ9, DHRS2, GPER1, MLXIPL, ADCY6, SBF1, ATG5, GUCY1B1, ETFA, ERN1, NLGN2, PRKCD, CRY1, ACSBG2, AKR1C1, NKG7, NME1, POLE2, LSS, MRPL42, GNB4, PLCG1, ADH7, SREBF2
Column: BLOODA_ADV-2025-016155-mmc2.xlsx-Supplemental_table_3-Unnamed_49

Genes (121): GNB5, NUP93, SLC25A22, PLCG2, NME2, UQCRQ, ENPP7, HSD17B4, SAT2, PLB1, TRIAP1, F2RL1, UROD, SCARB1, PRXL2B, CRY2, AKR1C2, UGT1A3, POLR2D, TWNK, RPL28, POLE3, HSPA9, MAPK3, MRC2, LGSN, TRAP1, DUSP18, CHST15, PCK1, PINK1, GOT1, KDSR, MED11, MMAA, SBF2, RRM2B, COX7A1, NDUFC2, NDUFS3, TKFC, TSFM, ANO6, PIGM, PCYT2, NDUFV3, CYP2C9, RHOQ, ADCY6, HDAC4, HAO1, TNFSF4, KDELR3, ATP6V1D, ACOX1, COXFA4L2, PYCR2, PCK2, CAV3, DGKG, OSBPL8, ADAM15, TNF, LDHB, MT-ND3, SRC, DEGS1, GNMT, AREG, PIKFYVE, GPX1, ETFB, CYP2C19, NDUFA12, SSTR1, PTK2B, GPR143, PGK1, DOLPP1, ADIPOR2, NFKB2, ACACA, BAD, SLC6A14, ETFDH, BECN1, CDO1, GPAT2, NDUFV1, NDUFA8, ACSF2, LIPH, OCLN, EZH2, GUCY2C, CNBP, GNLY, PNPLA8, HIBADH, LEPR, NDUFS4, GFUS, USP7, TFAP2A, GAS2, DNAJC15, PSMD9, EDN1, WDR93, PDE8B, PRKAA2, DRD4, PRKCI, CLN8, MAL2, DHRS3, NDUFA9, MVD, FANCC, GMPR2, NDUFA2
Column: BLOODA_ADV-2025-016155-mmc2.xlsx-Supplemental_table_3-Unnamed_50

Genes (117): NEU1, PDPK1, CYP19A1, GNB1, ACACB, PIGN, PLA2G1B, ATF3, GRIK5, PIP4K2A, MMAB, NUP98, GPHN, ALOX12, NDUFS1, MVD, TGFB1, HSP90AA1, SLC25A29, OPN3, IL18BP, LDHA, PTGDS, POLR2E, MIDN, MECP2, LIPI, NDUFA8, SCO1, MROH7, USP53, GUCY2D, DECR2, COMMD9, CGA, FA2H, NDUFV2, MED12, ETFDH, HMGCL, SLC6A20, GMPS, MLXIPL, AKR1C3, ANO7, CRLS1, NFS1, UGT1A4, PLCZ1, PCK2, TPM1, NDUFS4, BCL10, PTGES3, POLE4, DPM1, DLD, PFKFB1, CDIPT, PLAT, RPL29, RAB27A, GSTP1, NDUFA2, CYCS, PYCR3, SMPD1, NUP88, GOT2, MT3, NDUFA3, IER3, PEMT, NDUFA9, GNG10, DEGS2, ANXA7, PPARA, MTFMT, MVK, UQCC2, FBLN5, ADCY7, ROCK2, DGKH, CHST2, PSME1, TSPO, CYP2J2, ADAP1, SREBF1, MT-ND4, PTH, RNASEL, PINK1, HIBCH, TREM2, DVL2, NDUFV1, HSD17B4, NDUFA5, PLCB1, BMP2K, GPAT3, NTSR1, EHHADH, COX7A2, PDE9A, SLC11A2, WDR5, ACAT2, FABP1, HAX1, VDAC1, ACSF3, SULT1A3, PCSK9
Column: BLOODA_ADV-2025-016155-mmc2.xlsx-Supplemental_table_3-Unnamed_51

Genes (114): NEU2, NUP43, CHDH, TBXAS1, NDUFV3, CYP39A1, PTEN, PLG, LDHA, SMPD2, SLC6A5, MT-ND4L, LIPK, MTRFR, RBPMS, PLA2G10, PDGFB, GSS, VPS13A, NDUFS6, GSR, PLIN5, NRG4, ANO9, CYP4A11, ACSL1, POLR2G, GSTM2, HCLS1, PDHA2, GUCY2F, PLIN1, FOXM1, HMGCL, COX7A2L, PIGO, ZNF683, IMMT, UGT1A5, UCP1, GMPR, GNG11, RPS6KB1, PTPN11, TSPO, BCL2L11, PSME2, PNP, IVD, NDUFAF1, SLC25A13, DPM2, TTPA, CHST3, COXFA4, C1QTNF4, NDUFA3, MVK, COPB2, GUCY2D, OSBPL8, ACACA, SLC1A5, MED13, FAHD1, PLA2G2F, NME3, P2RY6, BMP7, PC, DPM1, HIF1A, PGS1, SLC25A38, MT1E, VARS2, NGLY1, SULT1A4, PIP4K2B, POLR1A, TTC39B, AKR1C4, GPAT4, NDUFS2, GADD45A, RHOT2, NDUFA6, DGKQ, MYLIP, SMPD3, DMGDH, MMACHC, ATP6V1C1, NDUFV1, RIPK1, FA2H, SAT1, ADCY8, FUT6, RPL3, TWIST1, ARG2, NDUFAB1, ID3, CYP4F2, FANCC, ZNF692, PLA2G3, CYB5A, ALOX12B, CSF1R, PPARGC1A, CDS1, PTGES
Column: BLOODA_ADV-2025-016155-mmc2.xlsx-Supplemental_table_3-Unnamed_52

Genes (110): DPM2, TK2, CYP4F2, CHST5, MT-CYB, DGKZ, PLTP, GUK1, NFIL3, CWH43, FOXO1, PRTFDC1, PDHA1, LETM1, NEU3, PROCA1, NDUFS7, HCST, NDUFA9, CNGB1, CKB, FH, HMGCS2, GSTZ1, BCL2L2, KCNK4, MT-ND5, COXFA4, GNAI3, RELA, SLC5A10, COX10, THEM5, SMPD3, RTN2, PC, NDUFA7, RPL30, ALDH1A1, LIPM, PHOSPHO1, OIP5, PGK2, POLR1B, HK1, RAB4B, NET1, PTGES2, ACSL3, PCK1, FBLN5, NDUFA5, CYP2C19, CYB5R3, MTHFS, PSME3, VPS33B, CYP4F3, ANXA1, DNAJC15, SLC36A1, LXN, EPHX2, PIP4K2C, PNPLA8, PCCB, MAP1LC3A, NDUFS3, SYNJ1, FUT9, CYP2C8, PTGIS, PLA2G2D, RIPK3, CDS2, PAXIP1, ADCY9, GPCPD1, SLC6A7, VSTM2A, MMADHC, SLC30A10, OSTN, MED13L, NUBPL, SLC25A4, PIGP, TLR2, HAO2, PLA2R1, SLC38A1, NPC1, NDUFAF1, HAL, TRPM1, SAT2, CCNB1, PRKAA1, PNLIPRP2, NDUFA1, ACACB, POLR2H, CYP7A1, HSPH1, UGT1A6, DPM3, CSF3R, NME4, GNG12, AKT1
Column: BLOODA_ADV-2025-016155-mmc2.xlsx-Supplemental_table_3-Unnamed_53

Genes (108): MAIP1, CPA3, ACSL4, ACAT2, AKR1C3, NDUFA6, RNF41, GAL3ST1, HGF, ACOX3, PISD, LYPLA2, DECR1, SLC7A7, PDHA1, PSME4, NDUFA8, MSR1, DHRS7B, ALAD, PLA2G5, LIPN, RPL31, NMB, ABCB6, JAK3, UGT1A7, PIGQ, PNPLA2, BCR, NDUFAF2, POLR2I, ANXA2, EMILIN2, ADK, NDUFA10, PIP4P1, ZC3H12A, ENOX2, NME5, SELENOS, POLR1C, DPM3, NIBAN1, VPS50, RFK, CKM, UCP1, HPRT1, NDUFS8, EFR3A, PCK2, PFKFB3, NOXO1, NDUFA5, MT-ND6, CYP7B1, AANAT, DHFR, PTGS2, NEU4, PRKAA2, HYAL1, MMP8, MED14, SMPD4, NPC1L1, GLO1, FPR2, FER, FANCC, PKLR, PPARA, NTHL1, PTGES3, SLC6A9, HNMT, SLC39A14, PEA15, PNPLA1, EIF4EBP1, COX7B, TIMMDC1, CHST6, THEM4, MMUT, RHOT1, CPNE8, SMS, NAGS, GNG13, RAE1, CYP8B1, ASAH2B, NDUFS4, PTGES2, CEPT1, ATP6V0A1, HK2, HFE, SURF1, GPD1, SAMHD1, SYNJ2, CYP2W1, SLC36A2, RHOQ, HDC
Column: BLOODA_ADV-2025-016155-mmc2.xlsx-Supplemental_table_3-Unnamed_54

Genes (105): ELOVL1, HPD, POLR2J, SDC2, PRCP, SYNGR1, NDUFA6, IARS1, AKR1C2, UGT1A8, MTHFD1, HACL1, ACSL5, EFR3B, NDUFS5, PSMF1, PNPLA2, RNASEL, PIGS, AIF1, BGLAP, PLA2G10, NIT2, ALAS1, CYP2C18, FKBP1B, GRPEL1, PRG3, POLR1D, GPD1L, PTGIS, ARG2, SARM1, SLC2A5, NDUFA11, DPM1, NME6, PPARD, GSTM2, IMPDH1, TMEM126B, PIP5K1A, DAB2, HK3, RANBP2, TPI1, SLC39A8, SMPDL3A, SLC7A1, NDUFV1, WDR35, MAPK8, NSDHL, CETP, GCK, COX7B2, FYN, PTGES3, ORMDL1, SDC4, ZYX, HYAL2, SAA1, NDUFAF3, DBI, NPC2, COX4I1, APOA1, TNFRSF11A, HIF3A, ETFA, SIRT6, MED15, SRM, ACE, PFKFB1, ROMO1, ACAT1, PDHX, WRN, CKMT1A, GNG2, PID1, NDUFA9, NDUFA7, CHST7, RDH11, LHPP, MLYCD, PRKAG1, RPL32, ADORA2B, NFKB1, SETX, GSTZ1, HGD, FASN, HTR2A, DDX3X, SLC36A3, GAL3ST2, TARS2, UCP2, PPARA, LPL
Column: BLOODA_ADV-2025-016155-mmc2.xlsx-Supplemental_table_3-Unnamed_55

Paper: PMC12874316 (part 3 of 7)
